Gene lists read by software from the paper's tables and supplementary files (Rummagene). Names were converted to human gene symbols, whatever the organism studied; row order is not kept.

Genes (1402): AACS, AARS1, AATF, ABCF3, ABHD8, ACAA1, ACAP3, ACIN1, ACKR5, ACLY, ACP1, ACSS1, ACTA2, ACTB, ACTG1, ACTN4, ACTR1A, ACTR2, ACTR3, ACVR1B, ADAP1, ADAR, ADCK2, ADGRE5, ADIPOR2, ADNP, ADRM1, AGAP2, AGFG2, AGGF1, AGO4, AHNAK, AKAP11, AKAP8, AKR1B1, AKT1, AKT1S1, ALAS1, ALKBH1, ALPL, AMD1, AMOTL2, AMZ2, ANKFY1, ANKRD10, ANKRD13A, ANKRD13D, ANKRD52, ANKS1A, ANKS3, ANO8, ANXA7, AP1M1, AP2A1, AP2M1, AP3D1, AP5B1, APAF1, APEX1, APH1A, AQP9, ARAP3, ARF3, ARFGAP2, ARGLU1, ARHGAP1, ARHGAP25, ARHGAP30, ARHGAP45, ARHGDIB, ARHGEF17, ARHGEF40, ARID3A, ARL1, ARL2, ARL6IP1, ARL6IP5, ARMC6, ARMC7, ARMH3, ARPC1B, ARPP19, ARRDC2, ASPSCR1, ATAD2, ATAD3A, ATG13, ATG16L2, ATG4D, ATG9A, ATMIN, ATOSB, ATP13A2, ATP2A2, ATP6V0B, ATP6V1E1, ATXN7L3, AUP1, AZIN1, B4GALT3, BABAM1, BAD, BAZ1A, BAZ2A, BBX, BCL2, BCL2L12, BCL9L, BICRA, BIRC6, BLCAP, BLMH, BLTP1, BLVRB, BMF, BMPR2, BPNT1, BRD3, BRF1, BRMS1, BSDC1, BSG, BTBD1, BTBD10, BTF3, BUB3, C19orf53, C1QA, C1QTNF5, C1S, C2CD2L, CAB39, CACNB3, CACYBP, CALCOCO1, CALM1, CALM3, CAMK1, CAMK2G, CAMKK2, CANX, CAPN1, CAPN2, CAPZB, CASD1, CASP10, CAV1, CAVIN1, CBX7, CCAR2, CCDC106, CCDC127, CCDC159, CCDC86, CCDC88B, CCDC88C, CCDC9, CCM2L, CCND2, CCND3, CCNI, CCT6A, CD19, CD27, CD2BP2, CD44, CD74, CD79B, CDC123, CDC27, CDK5RAP1, CDK9, CDKN1B, CDPF1, CDV3, CEBPB, CEBPG, CELF1, CELF2, CEP120, CFAP298, CFAP36, CFDP1, CHD4, CHD9, CHERP, CHRD, CIC, CIRBP, CISD3, CITED2, CIZ1, CKAP4, CLASP1, CLK1, CLTA, CLTB, CMTM6, CNOT3, CNPY3, CNTFR, COL1A2, COLGALT1, COMMD2, COMMD6, COPA, COPE, COPS7A, COPS7B, COPZ1, COQ2, CORO1A, CORO7, COX4I1, COX6C, CPEB4, CPNE5, CPSF4, CPSF6, CPSF7, CPT2, CRAMP1, CREBL2, CREBZF, CRK, CRTC2, CRY2, CSDE1, CSF1R, CSF3R, CSK, CSNK2A1, CSRNP1, CSRP1, CSTF2T, CTDSP1, CTDSPL, CTNND1, CTSD, CTSL, CTU2, CUEDC1, CUEDC2, CUL3, CUL5, CWC27, CXCR2, CXCR4, CXCR5, CXXC1, CYFIP2, CYTH1, CYYR1, DAB2IP, DAZAP1, DAZAP2, DCAF1, DCAF11, DCAF13, DCAF15, DCAF8, DDIT4, DDOST, DDX1, DDX17, DDX21, DDX39A, DDX42, DDX5, DDX56, DDX6, DEK, DENND4A, DENND6B, DERL1, DGUOK, DHRS13, DHRS3, DHX37, DHX38, DHX8, DIABLO, DIAPH1, DLD, DLG4, DMAC1, DMXL2, DNAJB1, DNAJC11, DNAJC5, DNM2, DOK4, DOP1B, DOT1L, DPH2, DPP7, DR1, DST, DTX1, DUS1L, DVL2, DVL3, DYNC1H1, EAF1, EBNA1BP2, EEF1D, EEF2, EEIG1, EFEMP2, EFHD2, EGFL7, EGLN2, EHD1, EHD2, EHMT1, EIF1AD, EIF2AK1, EIF2B1, EIF2B4, EIF3F, EIF3G, EIF4A2, EIF4A3, EIF4G1, EIF4G2, EIF5A, EIF5B, ELF1, ELMO1, ELOF1, EMP3, ENG, ENO2, ENTPD5, EP400, EPB41, EPB41L2, EPHB4, EPS8, ERCC5, ERO1A, ESAM, EVA1B, EVA1C, EWSR1, EXOC1, EXOC6, EXOSC10, EXT1, FAH, FAM120A, FAM120AOS, FAM131A, FAM13B, FAM174C, FAM234A, FAM78A, FAM8A1, FANCA, FANCL, FAR2, FARP1, FARSB, FBXO34, FBXO46, FCHSD2, FCMR, FDFT1, FERMT2, FERMT3, FFAR2, FGFR4, FGL2, FGR, FHOD1, FIG4, FKBP15, FKBP1A, FKBP5, FLII, FLOT2, FLYWCH2, FMNL1, FNBP1, FNBP4, FOSL2, FOXK2, FRZB, FSTL1, FSTL3, FTH1, FUS, FUZ, FZR1, G6PC3, GAB2, GAK, GALNT6, GAPDH, GARRE1, GARS1, GAS2L1, GBF1, GBP2, GDE1, GDI2, GFM2, GFUS, GGA3, GHITM, GID8, GIMAP4, GIMAP6, GIT1, GIT2, GLG1, GLIPR2, GLRX3, GLTP, GMFG, GMPPA, GMPPB, GNG11, GNPAT, GOLGA1, GOLGA2, GOLGA3, GOLGA4, GOLGB1, GON4L, GORAB, GORASP1, GORASP2, GP1BB, GPATCH1, GPI, GPN2, GPS2, GPX3, GRINA, GRK2, GRK3, GRK5, GRK6, GRN, GSPT1, GSTO1, GSTP1, GTF2A2, GTF2F1, GTF3C1, GTPBP1, GUK1, GUSB, GYG1, H2AC25, H2AC6, HACD3, HADHA, HADHB, HAX1, HBB, HBP1, HCFC1R1, HDAC7, HDGFL2, HDHD5, HDLBP, HEBP1, HECA, HECTD3, HEG1, HEMK1, HERC3, HGS, HIBADH, HID1, HIP1R, HIPK3, HK3, HM13, HMBOX1, HMBS, HMG20B, HMOX1, HNMT, HNRNPA1, HNRNPA2B1, HNRNPA3, HNRNPC, HNRNPDL, HNRNPF, HNRNPH1, HNRNPH3, HNRNPL, HNRNPM, HRH2, HSH2D, HSP90AA1, HSPA8, HSPA9, HSPD1, HTT, HYPK, IARS1, IDH3B, IFFO1, IFI16, IFI27, IFNGR1, IFNGR2, IGFBP4, IK, IKZF5, IL18, IL1RN, IL34, ILF3, ILRUN, IMMT, IMP3, IMP4, IMPDH1, INPP5F, INPPL1, INTS11, INTS15, INTS3, IP6K1, IPO5, IQSEC1, IRAG1, IRF2, IRF2BP1, IRF2BP2, IRF2BPL, IRF3, ISG20L2, IST1, ISYNA1, ITGA2, ITGA2B, ITGA3, ITGB1, ITGB4, ITPKC, ITPRID2, ITPRIP, ITSN1, JADE2, JAK1, JAK3, JMJD1C, JOSD1, KARS1, KAT2B, KATNB1, KCNE3, KCTD10, KDELR1, KDM2A, KDM2B, KDM3B, KHSRP, KIAA0232, KIAA0319L, KIF13B, KIF5B, KIRREL1, KLF13, KLF16, KLF2, KLF6, KLHL21, KLHL8, KMT2A, KMT2D, KNTC1, KTN1, KXD1, LAMB2, LAMTOR2, LAPTM4A, LAPTM5, LARP7, LASP1, LAT, LBH, LBR, LCP1, LDLR, LENG8, LEPROTL1, LIMCH1, LMAN1, LMNB1, LMO2, LMO4, LNPEP, LONP1, LPCAT3, LPP, LPXN, LRCH4, LRP10, LRRC57, LRRC8A, LSM10, LSM4, LZTR1, LZTS2, MACF1, MACROH2A1, MAFB, MAFG, MAML2, MAN2A2, MAP1S, MAP2K2, MAP2K7, MAP3K14, MAP4K1, MAP7D1, MAPK1, MAPK8IP3, MAPKAPK2, MAPRE2, MARK2, MAST2, MAST3, MAT2A, MAX, MBD2, MBD3, MBNL1, MBOAT7, MBTPS1, MCAM, MCAT, MCL1, MCM3, MCM5, MCM7, MDH2, MED1, MED11, MED13L, MED15, MED22, MEN1, METAP2, METTL17, MFF, MGAT5, MICU1, MIDEAS, MIDN, MKLN1, MKNK2, MLEC, MLLT6, MLXIP, MMADHC, MMS19, MNT, MOB2, MOB3A, MOV10, MPC1, MPEG1, MPI, MRFAP1, MRPL12, MRPL22, MRPL28, MRPL37, MRPL40, MRPS16, MRPS26, MRPS31, MRPS5, MS4A1, MTCH1, MTF1, MTMR4, MTOR, MTPN, MTRFR, MTUS1, MXD1, MYBBP1A, MYD88, MYH9, MYL12A, MYL12B, MYLK, MYO9B, MYZAP, N4BP1, NAA16, NAB2, NACA, NANS, NAPA, NARS1, NAT9, NBEAL2, NCBP2AS2, NCBP3, NCF2, NCF4, NCK2, NCKAP1L, NCOA5, NDUFA7, NDUFAF2, NDUFAF8, NDUFB4, NDUFB7, NDUFB8, NDUFS1, NDUFS2, NDUFS7, NEK9, NELFB, NENF, NES, NEURL4, NF2, NFAT5, NFATC2IP, NFE2L1, NFKB2, NFKBIA, NFKBIE, NFS1, NIBAN3, NKG7, NME3, NOL11, NOLC1, NOP9, NOTCH2, NOTCH3, NR1H3, NR3C1, NR4A1, NRF1, NRSN2, NSF, NSMAF, NUBP2, NUCLEOLIN, NUDT16, NUDT21, NUMB, NUP160, NUP205, NUP88, NXF1, OAF, ODC1, OGA, OGDH, OGFOD3, OGFR, OPA3, OPLAH, OSBPL2, OSTF1, OXA1L, PACS1, PACS2, PAFAH1B2, PARP1, PAXIP1, PBXIP1, PCDH17, PCED1A, PDCD4, PDCD6IP, PDE2A, PDHX, PDIA3, PDIA6, PDLIM7, PDXDC1, PELP1, PER1, PEX16, PFN1, PGD, PGLS, PHACTR1, PHB1, PHC2, PHC3, PHIP, PI4K2A, PI4KA, PIAS4, PIGT, PIK3AP1, PIK3C2B, PIK3CB, PIK3CD, PIK3IP1, PIKFYVE, PIM3, PIP4K2B, PIP5K1A, PITPNM2, PJA2, PKD1, PKM, PKN1, PLAUR, PLCG1, PLEKHA2, PLEKHA4, PLEKHB2, PLEKHM2, PLOD3, PLPP6, PLPPR2, PLSCR3, PMVK, PNN, PNRC1, POGZ, POLD1, POLDIP2, POLL, POLR2A, POLR2B, POLR2K, POLR2L, POLR3A, POLR3E, POU2AF1, POU2F1, POU2F2, POU6F1, PPFIBP1, PPID, PPM1A, PPME1, PPP1CC, PPP1R14A, PPP1R15B, PPP1R16B, PPP2R1A, PPP2R5B, PPP4R3A, PPP6R1, PPP6R2, PRCC, PRDM1, PREB, PRELID3B, PREX1, PRF1, PRKAR1A, PRKAR2B, PRKCA, PRKCD, PRKD2, PRKRIP1, PRMT2IP, PRPF18, PRPF19, PRPF38A, PRPF40A, PRPF6, PRPF8, PSD3, PSIP1, PSMA4, PSMA7, PSMB1, PSMB10, PSMB4, PSMB6, PSMC5, PSMD8, PSMD9, PSME2, PSMF1, PSMG3, PTBP3, PTP4A2, PTPN18, PTPN22, PTPN6, PTPRJ, PUM1, PXN, QARS1, QSOX2, QTRT2, RAB11B, RAB1B, RAB2B, RAB3GAP1, RAB40B, RAB40C, RAB4B, RAB5C, RAB7A, RAB8A, RABGGTA, RABL6, RAC2, RACK1, RAD21, RAD23A, RAE1, RAF1, RALGAPA2, RAMP2, RANBP6, RAP2A, RARS2, RASA2, RASAL3, RASGRP2, RASSF5, RAVER1, RBBP5, RBBP6, RBM12, RBM14, RBM33, RBM5, RBMS3, RBP1, RC3H1, RC3H2, RCC1, RDH11, REPS1, RETREG3, REXO4, RFWD3, RFXANK, RGL1, RGS19, RHOA, RHOQ, RHOT2, RIC8A, RIPK3, RMND5B, RMP64, RNASEL, RNF123, RNF145, RNF175, RNF181, RNF185, RNF187, RNF19B, RNF20, RNF220, RNF31, RNF34, RPA1, RPF1, RPL13A, RPL15, RPL27A, RPL32, RPN1, RPN2, RPS12, RPS16, RPS17, RPS20, RPS21, RPS25, RPS5, RPS6KA1, RPS6KB2, RRAGA, RRAGC, RRAS, RRN3, RRP1, RRP36, RSL1D1, RSL24D1, RSRP1, RTF2, RTN3, RUVBL2, RXRA, S100PBP, SAFB, SAFB2, SARAF, SART1, SART3, SASH1, SCAF1, SCAF4, SCAMP2, SCAMP3, SCMH1, SCN1B, SDF4, SDHAF1, SDHAF2, SEC13, SEC24C, SEC61A1, SECISBP2, SELENOF, SELENON, SELENOT, SELPLG, SEPTIN1, SERINC1, SERINC3, SERP1, SERPING1, SETD5, SETD6, SF1, SF3A1, SF3B1, SF3B3, SFPQ, SFT2D2, SGSM2, SGTA, SH3BGRL3, SH3GLB1, SHARPIN, SHLD1, SHQ1, SIK3, SIPA1, SIRT5, SIRT6, SKP1, SLBP, SLC12A6, SLC16A5, SLC25A12, SLC25A22, SLC25A36, SLC25A37, SLC27A3, SLC2A6, SLC35A4, SLC35B1, SLC35B2, SLC35B3, SLC35E1, SLC35F6, SLC35H1, SLC39A1, SLC39A3, SLC3A2, SLC43A3, SLC44A2, SLC71A1, SLC9A5, SLC9A8, SLF2, SLIRP, SMARCA2, SMARCA4, SMARCB1, SMG6, SMG7, SMPD1, SMPD2, SMYD4, SNAP23, SNAPC2, SND1, SNF8, SNRNP200, SNRPA, SNX1, SNX21, SNX6, SON, SOX17, SPAG9, SPATA2, SPCS3, SPEN, SPHK2, SPIB, SPNS1, SPPL2A, SPRYD3, SPSB3, SPTAN1, SPTY2D1, SQSTM1, SRGAP2, SRGN, SRP14, SRPRA, SRRM2, SRRT, SRSF2, SRSF3, SRSF5, SRSF6, SRSF8, SRSF9, SS18L2, SSBP2, SSH1, SSNA1, SSU72, STAB1, STARD7, STARD9, STAT3, STAT5A, STIM1, STK10, STK11IP, STK36, STK38L, STOM, STRADA, STRN4, STT3B, STX16, SUGP1, SUGP2, SUMO3, SUN2, SUPT16H, SURF4, SYDE1, SYNE1, SYNGR2, SYNPO, SYVN1, SZRD1, SZT2, TAB1, TAB2, TACC1, TADA2B, TAF10, TAF4, TAF7, TARS1, TASOR, TBC1D10B, TBC1D10C, TBC1D13, TBC1D22A, TBC1D22B, TBL2, TBL3, TCERG1, TCF3, TCF7, TCF7L2, TECPR2, TEF, TENT5C, TEPSIN, TESK1, TET2, TET3, TEX264, TFAM, TFEB, TGFB1, TGFB1I1, THAP7, THUMPD1, TIAL1, TIE1, TIMM10B, TIMM13, TIMM17A, TIMMDC1, TIMP2, TIPE1, TJAP1, TJP1, TKFC, TLN1, TLR2, TLX1, TM4SF18, TM9SF3, TM9SF4, TMBIM6, TMED2, TMED9, TMEM109, TMEM131, TMEM160, TMEM161A, TMEM167A, TMEM168, TMEM186, TMEM214, TMEM248, TMEM259, TMEM39A, TMEM94, TMEM9B, TMPO, TMUB2, TMX1, TMX3, TNFAIP1, TNFRSF10B, TNFRSF14, TNFRSF1B, TNFSF10, TNIP1, TNRC18, TNRC6B, TNS1, TNS2, TOB2, TOLLIP, TOMM20, TOMM22, TOP3A, TOR1A, TOR3A, TPCN1, TPD52L2, TPM1, TPM3, TPP1, TPR, TPRG1L, TPT1, TRAF5, TRAK1, TRAPPC11, TRAPPC14, TREH, TRIM21, TRIM28, TRIM38, TRIM56, TRIM68, TRIP12, TRMU, TSC2, TSC22D1, TSPAN14, TSPYL4, TSSC4, TTC14, TTC19, TTC31, TTC7A, TTC7B, TUBA1B, TUBB4A, TUBGCP3, TWF2, TXN2, TXNIP, TXNRD1, TYK2, TYROBP, TYSND1, U2AF2, UAP1L1, UBAC2, UBALD2, UBE2I, UBE2J2, UBE2O, UBE2R2, UBE3C, UBE4B, UBFD1, UBXN7, UHMK1, ULK1, UNC119, UNC119B, UNC93B1, UNK, UPF1, UQCC3, UQCR11, UQCRC2, URI1, USB1, USF1, USO1, USP21, USP28, USP4, USP5, UTP18, UTP23, UTP6, UTRN, UVRAG, VAC14, VAMP3, VAMP4, VAMP8, VASH1, VASP, VAV1, VCAM1, VCP, VIRMA, VMP1, VPS13D, VPS16, VPS26B, VPS37A, VPS39, VPS50, VSIR, VTI1B, WDFY1, WDR1, WDR26, WDR36, WDR55, WDR7, WDR82, WDR83OS, WHAMM, WIPF1, WIZ, WRAP53, WRNIP1, WSB1, XRCC6, XYLT2, YARS1, YIF1B, YIPF4, YLPM1, YME1L1, YPEL5, YRDC, YTHDF1, YWHAG, YY1AP1, ZAP70, ZBTB24, ZBTB35, ZBTB37, ZBTB4, ZBTB47, ZBTB5, ZBTB7B, ZC3H11A, ZC3H18, ZC3H4, ZC3H7B, ZC3HC1, ZCCHC17, ZCCHC3, ZCCHC9, ZDHHC3, ZFAND3, ZFP36L2, ZFTRAF1, ZFYVE21, ZGPAT, ZMIZ1, ZNF106, ZNF22, ZNF224, ZNF282, ZNF3, ZNF317, ZNF335, ZNF354C, ZNF358, ZNF446, ZNF579, ZNF598, ZNF638, ZNF639, ZNF644, ZNF672, ZNF740, ZNF766, ZNF768, ZNF91, ZSWIM8, ZYG11B, ZZEF1
Column: 41467_2020_20087_MOESM11_ESM.xlsx-Supplementary_Data_8B-MohammadiVg_SPLEEN
Caption: S-LDSC. We determined that the non-coding annotations retained the bulk of the overall signals (**8**)  Supplementary Dataset 8

Genes (1401): AAK1, AATF, ABCA2, ABCB9, ABCF3, ABHD17A, ABL1, ABR, ACAA1, ACADS, ACLY, ACO2, ACTB, ACTN1, ACTN4, ACTR1A, ACTR2, ACTR3, ACVR1B, ADAMTS10, ADAR, ADCY5, ADD1, ADGRL2, ADGRL4, ADRM1, AEN, AFAP1L2, AFDN, AFF1, AFG3L2, AFTPH, AGGF1, AHCYL2, AK2, AKAP8, AKR1A1, AKT1S1, AKT2, ALDH1A1, ALG1, ALMS1, AMOTL1, AMPD2, ANGPTL6, ANKFY1, ANKH, ANKRD13A, ANKRD17, ANKRD28, ANKRD49, ANKS1A, ANKZF1, ANXA10, ANXA11, ANXA7, AOPEP, AP1G1, AP1M1, AP2M1, AP2S1, AP3B1, AP4M1, APBB3, APEX1, APH1A, APLP2, ARCN1, ARF3, ARF6, ARFGAP2, ARFIP2, ARFRP1, ARHGAP1, ARHGAP10, ARHGAP23, ARHGAP35, ARHGEF10L, ARHGEF11, ARHGEF15, ARHGEF17, ARHGEF18, ARHGEF40, ARID5B, ARIH1, ARL14EP, ARL2, ARL4A, ARLN, ARPC1B, ARPP19, ARRB2, ARRDC3, ASAP3, ASB1, ASCC2, ATAD3A, ATG101, ATG2A, ATG7, ATG9A, ATOH8, ATP13A2, ATP1B1, ATP2A2, ATP2B4, ATP2C1, ATP4B, ATP5F1C, ATP5MJ, ATP6V1E1, ATR, ATXN1L, ATXN7L3, AUP1, AXL, B2M, B4GALT2, B4GALT3, BABAM1, BAD, BAG3, BAIAP2L1, BAZ2A, BBS1, BCAM, BCAR1, BCL2L2, BCS1L, BICRA, BIRC6, BLMH, BLOC1S6, BLTP2, BLZF1, BMS1, BNIP3L, BRD7, BRMS1, BSCL2, BSDC1, BTBD10, BTBD6, BTF3, BUD13, BUD23, C11orf58, C18orf21, C1R, C1S, C5orf15, CAB39, CACFD1, CACYBP, CADM1, CALCOCO1, CALM3, CAMK2G, CAMLG, CANX, CAP1, CAPN10, CAPN2, CAPN5, CAPN7, CAPNS1, CARS1, CASZ1, CAVIN1, CBLIF, CBX1, CBX6, CBX7, CC2D1A, CCAR2, CCDC12, CCDC149, CCDC167, CCDC6, CCDC71, CCDC88C, CCDC93, CCDC97, CCNC, CCND2, CCNI, CCNT1, CCNY, CCS, CCT3, CCT6A, CCT7, CD74, CDAN1, CDC123, CDC14B, CDC34, CDC42BPB, CDC42EP1, CDC42SE1, CDCP1, CDK17, CDKN1B, CDV3, CEBPB, CEBPZ, CENPC, CES2, CGN, CHD2, CHD3, CHD9, CHKA, CHP1, CHPF, CIRBP, CIRSR, CIZ1, CLASP1, CLCN3, CLDN5, CLIC4, CLIP4, CLK1, CLPTM1, CLPTM1L, CLTA, CMTM4, CNKSR3, CNN1, CNNM3, CNOT11, CNP, CNRIP1, COA1, COASY, COG4, COG7, COL1A2, COL5A2, COLGALT1, COMMD7, COPE, COPG1, COPZ1, COQ4, CORO1C, COTL1, COX20, COX6C, CPSF2, CPSF4, CPTP, CRADD, CRB3, CREB1, CREB3L1, CRK, CRLS1, CRTC3, CRY2, CSDE1, CSNK1D, CSNK1G2, CSNK2A2, CSPG4, CTBP1, CTDSP1, CTNNA1, CTNND1, CUL3, CYP27B1, CYP51A1, CYTH3, CYYR1, DAB2, DAD1, DAPK1, DAZAP1, DAZAP2, DBT, DCAF1, DCAF13, DCAF16, DCAF8, DCP1A, DCTN4, DCUN1D4, DDIT4, DDOST, DDR2, DDRGK1, DDX17, DDX21, DDX23, DDX41, DDX42, DDX47, DDX49, DDX5, DDX56, DEAF1, DEDD, DEK, DENND2B, DENND4A, DENND5A, DES, DHTKD1, DHX15, DHX29, DHX8, DICER1, DIP2C, DIS3L2, DMPK, DMWD, DNAAF9, DNAJB1, DNAJC1, DNAJC11, DNAJC5, DNASE2, DNM2, DOCK9, DOT1L, DPP3, DPP8, DSP, DSTN, DUS1L, DUSP1, DUSP12, DUSP3, DUSP4, DVL2, DYNC1H1, DYNC1LI2, DYNC2I2, DYRK1A, E2F4, EAPP, ECE1, ECSIT, EDC4, EDEM2, EEF1D, EEF2, EFHC1, EFHD2, EFR3A, EGLN2, EGR1, EHBP1, EHD1, EHD2, EIF2A, EIF2AK3, EIF2B4, EIF3F, EIF3G, EIF4A2, EIF4G1, EIF5A, EIF5B, ELF3, ELMO3, ELOF1, ELOVL5, EMC3, EMC8, ENSA, ENTPD4, EOGT, EP300, EPB41, EPB41L2, EPHA1, EPHA7, EPN1, EPN2, ERBIN, ERGIC1, ERGIC3, ERLIN1, ERMP1, ERP29, ESF1, ESRP1, ESRRG, ETF1, ETFB, ETV6, EXD2, EXOC1, EXOC7, EXT1, EZH1, F2RL1, FADS3, FAF2, FAM120A, FAM168A, FAM193A, FAM219A, FAM8A1, FANCA, FARSB, FASTK, FAXDC2, FBRSL1, FBXL6, FBXO3, FBXO31, FDFT1, FDPS, FERMT3, FHIP2A, FIG4, FLII, FLOT2, FLYWCH2, FMC1, FNBP1, FOS, FOSB, FOSL2, FOXA2, FOXA3, FOXJ3, FRMD8, FRS2, FTO, FUS, FUZ, FYRD1, FYTTD1, G3BP1, GABARAPL1, GAK, GAPDH, GARRE1, GARS1, GAS2L1, GATA6, GATAD2B, GBA2, GBF1, GDI2, GFM2, GFOD1, GGA3, GGT5, GHITM, GHRL, GIGYF2, GIMAP7, GIPR, GIT1, GIT2, GJA1, GLB1, GLIS2, GLO1, GMIP, GMNN, GMPPA, GMPPB, GNAI3, GNG12, GNG5, GNPNAT1, GNPTG, GOLGA2, GOLGA4, GOLGB1, GOLIM4, GORASP2, GOT1, GPAA1, GPAT4, GPBP1L1, GPI, GPS1, GPS2, GPT, GPT2, GRINA, GRK2, GRK5, GRK6, GRN, GTF3C1, GTPBP4, H3-3B, HABP4, HACL1, HACL2, HADHA, HAX1, HBEGF, HDAC3, HDLBP, HECTD3, HERC4, HERPUD1, HEXB, HEYL, HGS, HIBADH, HINT1, HMG20B, HMGCL, HNF4A, HNRNPA2B1, HNRNPA3, HNRNPAB, HNRNPDL, HNRNPK, HNRNPL, HNRNPM, HNRNPUL1, HOOK1, HPS3, HRAS, HRH2, HSP90AA1, HSP90AB1, HSP90B1, HSPA8, HSPA9, HYPK, IARS2, ICA1, IER5, IFI27, IFIH1, IFIT3, IFNAR1, IFRD2, IFT54, IFT57, IGFBP4, IGSF9, IKBKB, IL17RE, ILK, IMP4, IMPACT, IMPDH1, INPP1, INPP4A, INPPL1, INTS14, IPO5, IQSEC1, IRAK4, IRF1, IRF2, IRF2BP1, ISG20L2, ITGB1, ITGB4, ITPRID2, ITPRIP, ITSN2, JAG2, JAK1, JMJD1C, JMJD8, JOSD1, JPT2, JUN, JUNB, KARS1, KBTBD2, KCNMA1, KCTD2, KCTD3, KCTD7, KDELR1, KDM2A, KDM4B, KDM6B, KHSRP, KIF13B, KIF1C, KIFBP, KLC1, KLF4, KLF6, KLF9, KLHL26, KLHL29, KMT2E, KMT5A, KPNA6, LAMB2, LAMTOR2, LAMTOR4, LAMTOR5, LAPTM4A, LARP1B, LCP2, LEMD2, LETM1, LGALS3BP, LGMN, LHFPL6, LIMA1, LMAN2, LMNA, LONP1, LPCAT1, LPP, LRBA, LRCH1, LRIG3, LRP1, LRP5, LRRC47, LSM10, LSM14A, LSR, LUC7L2, LY6E, LYRM4, LZTR1, LZTS2, MAFG, MAML1, MAN1A1, MANSC1, MAP1LC3A, MAP2K2, MAP2K7, MAP3K7, MAP4, MAP4K5, MAPK14, MAPK8, MAPKAPK2, MARCHF6, MARCHF8, MARK2, MAT2B, MBD3, MCAM, MCCC2, MCEE, MCM3, MCM7, MCUB, MDH2, MEAF6, MED13L, MED15, MED21, MED22, MEGF9, MEPCE, MFAP4, MFF, MFN2, MGAT1, MGAT4B, MICAL3, MICALL1, MICU1, MIER1, MIIP, MKI67, MKLN1, MKRN1, MLX, MLYCD, MMP2, MOB3A, MOB4, MON2, MORC2, MORC3, MPDU1, MRC1, MRFAP1, MRPL12, MRPL17, MRPL20, MRPL4, MRPL40, MRPL52, MRPS16, MRPS24, MRPS31, MRTFB, MSL1, MTA1, MTA2, MTCH1, MTMR6, MTOR, MTSS1, MTX3, MUS81, MYC, MYCBP2, MYH11, MYL12A, MYL12B, MYL6, MYLK, MYRF, NAA50, NACA, NACC2, NANS, NAPA, NARF, NARS1, NAT14, NBR1, NCALD, NCAPD2, NCAPH2, NCK2, NDEL1, NDFIP1, NDRG2, NDST1, NDUFA8, NDUFAB1, NDUFB10, NDUFB7, NDUFB8, NDUFS7, NDUFV1, NDUFV2, NEK6, NEK7, NEK9, NENF, NEO1, NFAT5, NFE2L1, NFIA, NFIX, NFKB2, NFKBIA, NFYB, NGDN, NGRN, NHERF1, NHLRC3, NHSL3, NIBAN1, NIBAN2, NIF3L1, NISCH, NLGN2, NME3, NOLC1, NOP16, NOTCH3, NR1D1, NR4A1, NR4A3, NRIP1, NSD1, NSD3, NSFL1C, NSL1, NSMCE1, NSMF, NUBP2, NUCLEOLIN, NUDC, NUDT16, NUDT21, NUFIP2, NUMA1, NUP153, NUP160, NUP214, NUP42, NUP58, NUP93, NXF1, ODC1, OGDH, OLFM1, OPLAH, OSBP, OSBPL2, OSBPL7, P3H1, P4HB, PACS1, PACS2, PACSIN2, PAFAH1B1, PAIP2B, PAN2, PANK4, PATZ1, PBRM1, PBX1, PBXIP1, PCDH1, PCED1A, PCF11, PCMT1, PCNP, PCNT, PCNX1, PDCD4, PDCD6, PDE8A, PDGFC, PDGFRB, PDIA3, PDIA6, PDLIM7, PDPK1, PEAK1, PEDS1, PELI3, PER1, PER2, PES1, PEX10, PEX14, PEX16, PEX19, PEX26, PFDN1, PFN1, PGLS, PHB1, PHC2, PHF2, PI4K2B, PI4KA, PI4KB, PICALM, PIGT, PIGX, PIK3C2B, PIK3IP1, PIK3R2, PINX1, PIP4K2C, PIP4P1, PIP5K1C, PITHD1, PITPNA, PJA2, PKD1, PKD2, PKM, PKN1, PKN2, PLA2G15, PLCB3, PLEKHA3, PLEKHA7, PLEKHB2, PLEKHH3, PLK3, PLOD1, PLPP3, PLSCR3, PMP22, PMPCA, PMPCB, PMVK, PNN, PNPLA2, PNPLA6, PNRC1, PNRC2, POLD3, POLDIP2, POLG, POLR2B, POLR2C, POMGNT2, PPFIBP2, PPIH, PPIL2, PPM1A, PPM1F, PPM1G, PPM1L, PPME1, PPP1CC, PPP1R12B, PPP1R15B, PPP1R37, PPP2R1A, PPP2R5A, PPP2R5B, PPP4R3A, PRCC, PRDM8, PRDX3, PRDX5, PREB, PRIMPOL, PRKACB, PRKAR1A, PRKCSH, PRP4K, PRPF31, PRPF6, PRPF8, PRR5, PRXL2B, PSEN1, PSIP1, PSMA4, PSMA7, PSMB1, PSMB3, PSMB4, PSMB6, PSMC5, PSMD14, PSMD3, PSMD8, PSME2, PSMG2, PSMG3, PTBP1, PTBP3, PTEN, PTGES2, PTGES3, PTMA, PTP4A1, PTP4A2, PTPA, PTPN21, PUM1, PUM2, PYGO2, QARS1, QRICH1, QSOX2, R3HDM2, RAB10, RAB11FIP3, RAB17, RAB1B, RAB22A, RAB23, RAB35, RAB3IL1, RAB40B, RAB4B, RAB5B, RAB5C, RAB7A, RABEPK, RABGGTB, RABL6, RACK1, RAD23A, RAD23B, RALBP1, RAMP2, RAP1GAP, RARG, RASEF, RASSF7, RBBP6, RBFA, RBM12, RBM27, RBM5, RBMS3, RBPMS, RCAN1, RCOR1, RCOR3, REXO1, RFFL, RFNG, RFX5, RFXANK, RHOA, RHOBTB2, RHOG, RHOT2, RHPN2, RIC8A, RILPL1, RILPL2, RIN2, RIN3, RIOK3, RNF121, RNF123, RNF126, RNF145, RNF181, RNF185, RNF20, RNF216, RNF44, RNH1, RPE, RPF1, RPL13A, RPL15, RPL27A, RPL30, RPL32, RPL37A, RPLP0, RPN1, RPN2, RPP38, RPS12, RPS17, RPS21, RPSA, RPTOR, RPUSD4, RRAGC, RRAS, RREB1, RSRP1, RTCB, RTF2, RYK, SACK1H, SAMD4B, SAP30BP, SARNP, SART1, SART3, SBNO2, SCAMP2, SCAMP3, SCMH1, SCP2, SCRIB, SDC2, SDHAF2, SEC22A, SEC23A, SEC61A1, SEH1L, SEL1L, SELENOI, SELENOK, SEMA3F, SENP3, SEPHS2, SEPTIN10, SEPTIN4, SEPTIN8, SERPING1, SERTAD1, SESN1, SETD1A, SETD5, SF1, SF3A3, SF3B1, SFPQ, SFSWAP, SGCB, SGPP2, SH2B1, SH3BP5, SH3BP5L, SH3D19, SHARPIN, SHB, SHC1, SHISA5, SIGLEC11, SIK3, SIRT6, SLBP, SLC12A4, SLC25A10, SLC25A11, SLC25A19, SLC25A4, SLC27A1, SLC35B1, SLC35B2, SLC39A1, SLC3A1, SLC43A1, SLC7A1, SLC9A1, SLC9A2, SLK, SMAP2, SMARCAD1, SMARCD2, SMC5, SMPD2, SMTN, SMU1, SMYD3, SNAP23, SNAPC3, SNF8, SNRNP200, SNRPA, SNRPD3, SNTB2, SNX33, SNX4, SOCS3, SON, SORBS1, SORBS3, SP1, SPATA2, SPATS2L, SPCS3, SPECC1, SPEG, SPEN, SPIN1, SPINDOC, SPOP, SPPL2A, SPPL2B, SPRYD3, SPTAN1, SREBF2, SRF, SRGN, SRP14, SRP72, SRPRA, SRRM2, SRSF11, SRSF2, SRSF3, SRSF5, SRSF6, SS18, SS18L2, SSH3, SSNA1, SSRP1, STAB1, STARD7, STAT2, STAT3, STAT5A, STIMATE, STK25, STK38, STOM, STRN4, STT3A, STT3B, STX16, STX17, STXBP2, SUDS3, SUMO3, SUN2, SUPT16H, SUPT6H, SURF4, SUSD6, SYBU, SYDE1, SYNGR2, SYPL1, SYTL1, SZRD1, SZT2, TAB1, TACC1, TAF10, TAF11, TAF2, TAF7, TANGO2, TAOK1, TARS1, TASOR, TASOR2, TAX1BP1, TBC1D1, TBC1D10A, TBC1D10B, TBC1D14, TBC1D17, TBC1D22B, TBC1D9, TBL1XR1, TBL3, TBP, TCERG1, TCF7L2, TCTA, TDP2, TEF, TENT4A, TENT5A, TEPSIN, TESK1, TFDP2, TFEB, TFG, TGFBR2, TIMM13, TIMMDC1, TIMP2, TIMP3, TJP2, TK1, TLN1, TM9SF3, TMBIM6, TMED10, TMEM106C, TMEM123, TMEM125, TMEM127, TMEM131, TMEM147, TMEM161B, TMEM165, TMEM167A, TMEM181, TMEM185B, TMEM259, TMEM38A, TMEM41B, TMEM42, TMEM60, TMEM86B, TMTC4, TMX3, TNFSF13, TNIP1, TNK1, TNRC18, TNRC6A, TNS2, TOB1, TOB2, TOMM20, TOMM22, TOMM40, TOMM5, TOMM70, TOR1AIP1, TOX3, TPM3, TPT1, TRAF4, TRAF5, TRAF7, TRANK1, TRAPPC11, TRIM2, TRIM21, TRIM28, TRIM56, TRIO, TRMT2A, TRMU, TSEN15, TSHZ1, TSKU, TSPAN4, TSSC4, TTC14, TTC17, TTC7B, TUBA1B, TULP3, TWF2, TXLNA, TXNIP, TXNL1, U2AF2, UBA2, UBA7, UBAC2, UBAP1, UBE2G2, UBE2H, UBE2Q2, UBE2Z, UBFD1, UBR2, UBR5, UBTD2, UBTF, UBXN11, UGP2, UNC119, UNC13B, UNK, UPF1, UQCRC2, UROD, USB1, USF1, USP19, USP20, USP21, USP5, VAMP8, VASN, VAT1, VCF1, VHL, VIM, VKORC1, VPS13C, VPS26C, VPS35L, VPS37B, VTI1B, VWA1, WASF2, WASL, WBP1, WBP11, WDR26, WDR59, WDR77, WDR82, WDR83OS, WIZ, WNK1, WWTR1, XRCC6, XYLT1, YDJC, YIPF2, YIPF3, YIPF4, YKT6, YLPM1, YPEL5, YTHDF1, YWHAE, YWHAG, YWHAH, YY1AP1, ZBTB4, ZBTB47, ZBTB7B, ZBTB7C, ZC3H11A, ZC3H12A, ZC3H13, ZC3H7B, ZCCHC24, ZDHHC23, ZDHHC3, ZDHHC8, ZER1, ZFAND1, ZFC3H1, ZFYVE1, ZGPAT, ZHX2, ZMIZ1, ZNF133, ZNF207, ZNF219, ZNF24, ZNF3, ZNF335, ZNF33A, ZNF358, ZNF446, ZNF552, ZNF579, ZNF639, ZNF664, ZNF672, ZNF700, ZNF710, ZNF740, ZNF76, ZNF777, ZNF784, ZNF853, ZNF865, ZNF875, ZRANB1, ZYG11B, ZYX
Column: 41467_2020_20087_MOESM11_ESM.xlsx-Supplementary_Data_8B-MohammadiVg_STMACH
Caption: S-LDSC. We determined that the non-coding annotations retained the bulk of the overall signals (**8**)  Supplementary Dataset 8

Paper: PMC7721881 (part 78 of 81)
